Paper: PMC9266437
Source: Rummagene, which extracts columns of genes from supplementary tables. Genes are given as human symbols even where the study used another organism, and not in the table's order.

Column: ijms-23-07163.nxml--Gene
Caption: most represented and AD was the tenth-most represented one. HD pathway represented forty-two zincoproteins (**Table 3**)  Identified boar sperm zincoproteins of the HD pathway. Proteins were classified according to PANTHER classification system (http://pantherdb.org/) (accessed on 3 May 2021). Function(s) of the proteins were taken from the UniProtKB database (https://www.uniprot.org/), accessed on 3 May 2021ACTA1ACTA2ACTBACTBL2ACTC1ACTG1ACTG2ACTR2ARF1ARF2ARF3ARF6ARPC1ACAPN1CAPN11CAPNS1CLTACLTBCRYZCYC1DCTN1DNAH1DNAH10DNAH3DNAH5DNAH7 *DNAH8 *DNAI2 *DNAL4DYNC1H1DYNC1I2DYNLL2GAPDHGAPDHSHIP1 *HIP1RRAB8ATUBBTUBB4ATUBB4B *TUBB6VAT1
Genes (37): ARF4, VAT1, TUBB4A, DCTN1, DNAH1, ACTG2, CYC1, ARF3, DNAH3, ARPC1A, DYNC1H1, ACTR2, DYNLL2, GAPDHS, ARF6, CLTA, DNAL4, DYNC1I2, RAB8A, CAPNS1, ACTC1, CRYZ, GAPDH, TUBB6, HIP1R, ARF1, ACTBL2, CLTB, ACTA2, TUBB, DNAH10, ACTG1, CAPN1, DNAH5, CAPN11, ACTB, ACTA1
